Paper: PMC12657520
Source: Rummagene, which extracts columns of genes from supplementary tables. Genes are given as human symbols even where the study used another organism, and not in the table's order.

Column: 41598_2025_25997_MOESM1_ESM.pdf-5-Ensembl_ID; 41598_2025_25997_MOESM1_ESM.pdf-5-Gene_Name
Genes (8): ABCA1 ABCA6 ABCA8 ABCA9 ABCF1 ABI3BP ADAMTS15 ADGRE2

Column: 41598_2025_25997_MOESM1_ESM.pdf-5-Ensembl_ID_1; 41598_2025_25997_MOESM1_ESM.pdf-5-Gene_Name_1
Genes (8): GAL GALNT15 GCH1 GFRA1 GGT5 GTF2H2C HGF IFITM1

Column: 41598_2025_25997_MOESM1_ESM.pdf-5-Ensembl_ID_2; 41598_2025_25997_MOESM1_ESM.pdf-5-Gene_Name_2
Genes (8): PTGS2 PTX3 RASL11A RNF144B RRN3 SECTM1 SERPINE2 SGK1

Column: 41598_2025_25997_MOESM1_ESM.pdf-6-ENSG00000162433; 41598_2025_25997_MOESM1_ESM.pdf-6-AK4
Genes (31): ANK3 AQP3 AREG BCAS1 BCL2L11 BDKRB2 BIRC3 C10orf105 CCHCR1 CCL2 CCL7 CCN5 CD83 CEMIP CHDH CHI3L1 CHRM3 CLEC2B COLEC12 CSGALNACT1 CXCL6 CYTIP DEPDC7 DHRS13 EFEMP1 EFNA5 ENPEP EPGN EREG F2RL3 FAM20A

Column: 41598_2025_25997_MOESM1_ESM.pdf-6-ENSG00000115598
Genes (26): IL6 INHBB KLF9 MEDAG MMP1 MMP10 MMP13 MRPS24 N4BP2L1 NAMPT NEFL NFKBIZ NPTX1 NR4A1 NR4A2 NR4A3 NTN1 PCSK1 PDE3B PDE9A PDK4 PDPN PECAM1 PLD1 PNMA2 PRAC1

Column: 41598_2025_25997_MOESM1_ESM.pdf-6-IL1RL2
Genes (27): IL6 INHBB KLF9 MEDAG MMP1 MMP10 MMP13 MRPS24 N4BP2L1 NAMPT NEFL NFKBIZ NPTX1 NR4A1 NR4A2 NR4A3 NTN1 PCSK1 PDE3B PDE9A PDK4 PDPN PECAM1 PLD1 PNMA2 PRAC1 PTGDR

Column: 41598_2025_25997_MOESM1_ESM.pdf-6-ENSG00000125089
Genes (24): LOC102724428 SHROOM2 SIK1 SLC2A3 SLITRK4 SOD2 SRGN TAS1R1 TFPI2 TGFB2 TM4SF1 TMEM140 TMEM26 TMEM50B TNFRSF11B TNFSF15 TSHZ2 TSLP UGCG VWA5A WNT11 WNT3 YTHDC1 ZNF331

Column: 41598_2025_25997_MOESM1_ESM.pdf-6-SH3TC1
Genes (23): SHROOM2 SIK1 SLC2A3 SLITRK4 SOD2 SRGN TAS1R1 TFPI2 TGFB2 TM4SF1 TMEM140 TMEM26 TMEM50B TNFRSF11B TNFSF15 TSHZ2 TSLP UGCG VWA5A WNT11 WNT3 YTHDC1 ZNF331
